Paper: PMC9575291
Source: Rummagene, which extracts columns of genes from supplementary tables. Genes are given as human symbols even where the study used another organism, and not in the table's order.

Column: 12969_2022_Article_728.nxml--Gene_encode_protein
Genes (10): PLCG2 NLRP1 MEFV TNFRSF1A NLRC4 MVK LPIN2 IL1RN PSTPIP1 WDR1
